Paper: PMC11461726
Gene lists read by software from the paper's tables and supplementary files (Rummagene). Names were converted to human gene symbols, whatever the organism studied; row order is not kept.

Column: 12672_2024_1411_MOESM2_ESM.xlsx-Sheet1-Apoptosis
Genes (563): PARK7 PAWR PHLDA3 YWHAB UBE4B DAP STK25 MAPK9 FGA LCK DNAJA1 STYXL1 ATP2A3 BCL2A1 PARP2 S100A8 CRADD FNIP2 GPER1 NONO PF4 BAX INHBB PPIF BIRC6 ZNF622 JAK2 PPP3CC SIVA1 HYAL2 SCG2 DAPK3 SCN2A MAPK7 NDUFA13 NMT1 WNT4 ICAM1 HMOX1 DIABLO FHIT YWHAE CASP1 ATP5IF1 PINK1 TP53BP2 DAP3 SFRP1 TP63 SFRP2 FBXW7 ZSWIM2 BBC3 PDCD6 NANOS3 RNF41 PDIA3 PSME3 PAK5 FXN PPP1R15A LY96 PRKRA CD5 TCF7L2 HIP1R CHAC1 HIPK1 HERPUD1 POU4F1 MYBBP1A ERO1A HNRNPK PTGIS CD44 HIC1 TMC8 AATF ITPR1 AEN MLH1 MAP2K5 TMEM117 MAP3K5 G0S2 VDAC2 BCL2L2 CUL1 PTPN2 PTPMT1 FASTK ABL1 ZDHHC3 ARHGEF2 SMAD3 BMF IKBKE CLU CAAP1 STX4 IGF1 PRODH DDIAS S100A9 STK24 RBCK1 HTRA2 SELENOS AR SFPQ SGMS1 CUL5 MUC1 CRIP1 HSPA1B DPF2 CASP12 PSMD10 SELENOK WDR35 TMEM109 FGB NBN NFE2L2 SLC35F6 BAD AGTR2 FGFR1 OPA1 XBP1 BRSK2 USP28 RTL10 STK11 TNFAIP3 BCL2L14 RACK1 ENO1 YWHAH BMP5 MADD SGPP1 TPD52L1 PLEKHF1 ACVR1B POLB TAF9 ATF3 GZMB JUN TNFRSF12A KRT18 CSF2 PRKCA YBX3 NLE1 PELI3 SIAH1 RPS27L RHOT2 PDK2 FAIM PIDD1 FGFR3 NME5 IL12A SRC BCL10 ANXA6 DAB2IP CAV1 RET UMOD CREB3L1 TNFRSF25 BDNF PTPRC DAXX TRIB3 RPS3 FIS1 CD38 YWHAZ PLSCR3 PPP3R1 IFNG ZNF205 P4HB PDK1 TNFSF10 PSEN1 MCL1 SGPL1 PIH1D1 UBB ITPRIP PRKDC SERPINE1 SST KDM1A EIF2AK3 APAF1 NUPR1 PTTG1IP SYVN1 MUL1 ZNF385A TFDP1 MFF DDIT4 CDKN2D CTH GDNF TNFSF12 DNM1L TNFRSF10A IFI16 IL6R TRADD GCLM ERCC6 TAF9B TICAM1 ARMC10 DAPK2 SNAI1 RRP8 TPT1 HRK GSKIP IVNS1ABP FAF1 BID PPP1CA IL19 EYA2 ATP2A1 TMEM102 PPP1R13B SRPX AGT FIGNL1 RPS7 BCL3 BRCA1 MELK TMEM161A DDX5 CD74 RNF34 MPV17L INCA1 ACVR1 ZC3HC1 PLAGL2 CASP4 PHIP NHERF1 TNFRSF1A PAK2 TIMM50 CHEK2 FAIM2 PPIA CREB3 GSK3B TLR3 COA8 FEM1B DEDD2 NOG FAS CYLD RIPK3 TGFBR1 TERT JMY BCLAF1 SHISA5 CTTN NDUFS3 CD28 CTSC BMP4 TLR4 ZMYND11 CUL4A YWHAG PML BOK NKX3-1 CSNK2A1 SIAH2 IL7 SEPTIN4 ASAH2 VNN1 BIK MLLT11 E2F1 DDX3X HRAS GATA4 IL33 URI1 DAPK1 ERP29 PTPN1 RPS6KB1 BECN1 TRAP1 PIK3R1 BMPR1B YWHAQ FSTL1 TP73 FGG PERP CD3E CCK PTEN ITGAM PDX1 TMEM14A BAK1 PRELID1 GGCT CASP8AP2 PRKN ING2 BCL2L12 ACAA2 PEA15 GNAI2 IL1A SFN HSPB1 BAG3 CSNK2A2 INHBA CD70 DIDO1 MAEL EYA4 MKNK2 BRCA2 IFI27L2 BCL2L10 BCL2L11 HIP1 FZD9 MMP9 GATA1 MDM2 CUL2 DELE1 ERN1 CASP5 GHITM ATF4 RIPK1 MNT UBE2K RAF1 ITGA6 CTNNA1 CASP8 CFLAR RTKN2 PLAUR BDKRB2 CEBPB TNFRSF1B TNFRSF10C MAPK8IP2 CX3CR1 TRIAP1 NOL3 SORT1 MAGEA3 ELL3 PRDX2 MSX1 HMGB2 SLC25A5 UACA ING5 IL1B NCK2 TMBIM1 ITM2C GFRAL CIDEB WWOX NR4A2 NCK1 PPARD RHOT1 LRRK2 RELA RPL11 PYCARD CD24 IL4 ARL6IP5 CASP9 CASP3 STK3 HINT1 HYOU1 HGF DEDD TRAF2 HSPA1A BNIP3L SOD2 ATM PARP1 TMBIM6 KRT8 FAM162A MAPK8IP1 GABARAP CXCL12 MARCHF7 CD14 IFI6 SKIL PPP2R1B SP100 FADD TNF RNF186 SOD1 MAZ EYA3 MOAP1 BLOC1S2 EP300 CASP10 FGF10 PIAS4 THBS1 NGF DAPL1 TXNDC12 BAG6 MSH2 TRAF1 IFNB1 CD27 FASLG GNAI3 RNF183 CUL3 PDCD10 CASP2 BTK EPO MSH6 INS PTH QARS1 SNAI2 ITGAV DYRK2 DBH EPHA2 RB1CC1 IL20RA GSTP1 CDKN1A FYN NOC2L TRIM32 TIMP3 UNC5B HDAC1 SENP1 E2F2 TRAF7 CX3CL1 IFI27 PDPK1 COL2A1 TM2D1 HIPK2 KITLG POU4F2 SCRT2 TOPORS SH3RF1 NFATC4 TGFB1 TP53 MIF SERINC3 TRIM39 PRKCD USP47 IL2 ZNF385B PPM1F P2RX7 P2RX4 ERN2 BCAP31 ACKR3 DEPTOR SHH ARRB2 UBQLN1 YAP1 SSTR3 NOX1 DDIT3 TNFRSF10B EYA1 EDA2R PDCD5 NGFR MAPK8 TICAM2 FBH1 CHCHD10 CYP1B1 ERBB3 AKT1 DNAJC10 AIFM1 STRADB TYROBP IFI27L1 RPL26 PMAIP1 LGALS3 GRINA HTT AVP TGFB2 GSDME CDIP1 DDX47 PCGF2 NOS3 RB1 BAG5 CIB1 TFPT CRH STK4 LTBR SNW1 LGALS12 SIRT1 DCC TFDP2 CCAR2 GPX1 BCL2 BCL2L1 GSK3A HIF1A

Column: 12672_2024_1411_MOESM2_ESM.xlsx-Sheet1-Pyroptosis
Genes (51): GPX4 NOD2 CYCS NLRP2 TP53 IL1B IRF1 NLRP6 TNF AIM2 TIRAP TP63 CASP3 CASP9 ELANE CHMP4B IL6 CHMP6 BAX NOD1 CHMP2A CHMP4C IL18 CHMP3 NLRP7 SCAF11 PJVK GSDME HMGB1 GSDMB GSDMD CASP4 PRKACA CASP8 CHMP4A CHMP7 IRF2 CHMP2B NLRP3 PLCG1 CASP5 PYCARD CASP6 CASP1 GSDMA NLRP1 BAK1 NLRC4 GZMB GSDMC IL1A

Column: 12672_2024_1411_MOESM2_ESM.xlsx-Sheet1-Ferroptosis
Genes (86): SLC3A2 CS MAP1LC3B AKR1C2 ACSL6 VDAC2 PEBP1 ACO1 ATG7 SAT2 NFE2L2 CRYAB ATP5MC3 BACH1 FTMT SLC40A1 DPP4 FDFT1 FTH1 ALOX5 FTL CHAC1 NFS1 ATG5 ALOX12 ALOX15 TF AKR1C1 PROM2 PCBP2 HSPB1 NQO1 SLC11A2 CISD1 HMGCR FANCD2 SLC39A14 SAT1 TP53 ZEB1 GSS NCOA4 CARS1 HSBP1 HMOX1 CYBB SLC7A11 CD44 PGD EMC2 FADS2 ACSL3 GOT1 ACSF2 KEAP1 MT1G ACACA G6PD AKR1C3 STEAP3 CP GLS2 MAP1LC3A MAP1LC3C ACSL1 GCLC PHKG2 TFRC OTUB1 SLC1A5 SQLE ABCC1 PTGS2 LPCAT3 GPX4 NOX1 RPL8 VDAC3 PCBP1 AIFM2 GCLM SLC39A8 CBS IREB2 PRNP ACSL4

Column: 12672_2024_1411_MOESM2_ESM.xlsx-Sheet1-Autophagy
Genes (360): TRIM22 EIF4G2 DEPDC5 STING1 DAPL1 GOLGA2 TRIM13 BNIP3L CLN3 SREBF1 USP36 EIF2AK4 TBC1D14 PIK3C2A FLCN TMEM150A ABL1 ATP6V0E2 IL4 CTSA EEF1A1 IL10RA LEP SREBF2 PRKAG2 TMEM150B SNX6 CHMP4B ATP6V1C2 TP53 ATM HTR2B MAPK15 STK11 ATP6V1B2 TPCN1 SMCR8 BCL2L11 HUWE1 TRIM21 GPR137 POLDIP2 ATP13A2 PRKAG1 RASIP1 PRKN SEC22B DRAM2 ATP6V1B1 PIK3CB UCHL1 ATP6V1C1 NUPR1 IRGM LAMTOR5 WDFY3 BAD PRKD1 UFM1 RAB7A KIF25 FTL NPC1 HTT BAG3 MET TSC2 USP30 LRRK2 ATP6V1E1 WIPI2 TEX264 FBXO7 ULK1 MTMR8 TRIB3 ATG14 PRKAB2 MFN2 GATA4 PAFAH1B2 ATG7 EIF4G1 SIRT2 BMF ATP6V1G2 TRIML2 MLST8 LRSAM1 TSPO ATP6V1H PHB2 TRIM8 GBA1 TMEM150C WDR41 TRIML1 LAMTOR2 RUBCN TIGAR TICAM1 HMGB1 MTDH MTCL2 GPSM1 C9orf72 EPM2A HSPB1 CTTN ABL2 ELAPOR1 KDR CASP3 STAT3 SESN3 ATG13 PIP4K2C SH3GLB1 FZD5 NLRP6 GSK3A ERN1 ATP6V0C DDIT3 TSC1 LGALS8 MAP3K7 EXOC8 BECN1 CAPN1 PLK3 CDC37 CSNK2A2 USP13 KAT5 GPR137B RUFY4 ATP6V0A2 SMG1 VPS13C MAPK8 MCL1 HSPA8 FEZ2 FYCO1 MTCL3 EXOC1 IFI16 ATG2B UBQLN2 MTMR3 PSAP KDM4A DAPK3 SCFD1 ITPR1 CHMP4A PIK3CA PTPN22 KEAP1 CLEC16A DHRSX RMC1 MTOR CAPNS1 TRIM5 PLEKHF1 LAMP1 PHF23 KLHL3 MTMR4 GSK3B GAPDH BOK FOXO3 VPS13D SYNPO2 RRAGC TPCN2 OSBPL7 LEPR DAPK2 MEFV FOXO1 SCOC PIK3R2 ATP6V1D DCN RALB FOXK2 MTMR9 SNX5 WDR81 MID2 TMEM39A FBXW7 ATP6V1E2 AKT1 CASP1 LARP1 AMBRA1 ZMPSTE24 ATP6V0D2 SNCA UVRAG BNIP3 TRIM34 CDK5 UBA5 ATP6V1G1 NEDD4 SPTLC1 IL10 WDR6 ATF6 HTRA2 SNX32 RB1CC1 PARK7 FEZ1 TRIM38 PIP4K2B VPS35 ATG2A NCOA4 CUL1 TRIM6 TBK1 DNM1L SESN1 TMEM39B FOXK1 TAB3 RPTOR SUPT5H EXOC7 FBXL2 EEF1A2 USP33 CALCOCO2 RNF41 PINK1 ATP6V0A1 PYCARD HAX1 ATG5 UFC1 ZC3H12A CISD2 MTM1 KLHL22 GFAP HSPB8 HSP90AA1 CDK5R1 TLK2 ORMDL3 TRIM68 TREM2 STUB1 TRIM27 ADRB2 ATG101 RNF152 NOD1 ROCK1 DAPK1 ATP6V0E1 ADRA1A RHEB SESN2 TMEM59 LACRT RNF5 SIRT1 NOD2 CPTP WAC SPTLC2 EXOC4 TRIM14 ACER2 IKBKG GNAI3 RETREG1 STBD1 LAMTOR4 RIPK2 TFEB MAPK3 BCL2 PRKAA1 MT3 UBQLN4 HERC1 LZTS1 MAP1LC3A NPRL2 TOMM7 PRKAG3 PRKACA RAB39B VDAC1 PLK2 DDRGK1 WASHC1 QSOX1 IFNG SNRNP70 HMOX1 SH3BP4 CLU RRAGB AUP1 PIP4K2A ATP6V1A HDAC6 LAMTOR3 MAP1LC3C UBQLN1 PJVK RAB3GAP2 HIF1A ERCC4 DAP RAB3GAP1 MTCL1 LAMP2 MFSD8 TP53INP1 LAMTOR1 KAT8 RETREG3 TP53INP2 ZKSCAN3 FTH1 LAMP3 TRIM65 ATP6V0D1 HGF SLC38A9 MAP1LC3B CAMKK2 PIK3C3 WDR24 SQSTM1 TBC1D25 TAB2 OPTN DRAM1 SVIP PRKAA2 USP10 RAB8A PIM2 RRAGD NRBP2 EP300 DEPP1 RRAGA

Column: 12672_2024_1411_MOESM2_ESM.xlsx-Sheet1-Necroptosis
Genes (93): CHMP2B RNF31 BIRC2 CAPN2 STAT5A PPIA PGAM5 VPS4A IFNGR2 XIAP SMPD1 IL1A ALOX15 MLKL IFNB1 PLA2G4A STAT1 TNFRSF1A TRAF5 RIPK3 HMGB1 TLR3 TNFAIP3 CYBB FTH1 ZBP1 TNFRSF10B TNFRSF10A PYCARD DNM1L JAK1 AIFM1 CAMK2B CHMP4A CFLAR JAK2 EIF2AK2 IL33 IRF9 FAF1 FAS BIRC3 CASP8 CHMP2A VDAC1 TNF MAPK8 VDAC2 FTL STAT3 CHMP7 TLR4 SPATA2 SHARPIN TYK2 CASP1 CHMP4B CHMP1A CYLD RBCK1 TRADD VDAC3 FADD IFNAR1 TICAM1 CAPN1 CHMP5 RIPK1 PPID IFNG TRPM7 GLUD1 TNFSF10 JAK3 CHMP4C IFNAR2 CHMP6 STAT5B GLUD2 STAT2 SQSTM1 STAT4 USP21 STAT6 BCL2 NLRP3 PARP1 BID TRAF2 FASLG IFNGR1 IL1B BAX

Column: 12672_2024_1411_MOESM2_ESM.xlsx-Sheet1-Cuprotosis
Genes (14): LIPT1 CDKN2A GCSH GLS FDX1 ATP7B P4HB PDHA1 MTF1 SLC31A1 LIAS DLD DLAT ATP7A

Column: 12672_2024_1411_MOESM2_ESM.xlsx-Sheet1-Parthanatos
Genes (6): OGG1 RNF146 ADPRS HSPA1A AIFM1 MIF

Column: 12672_2024_1411_MOESM2_ESM.xlsx-Sheet1-Entotoc_cell_death
Genes (12): RUBCN BECN1 CYBB ATG5 MYH14 RNF146 ATG7 CTNNA1 RHOA CDH1 CDC42 UVRAG

Column: 12672_2024_1411_MOESM2_ESM.xlsx-Sheet1-Netotic_cell_death
Genes (7): PADI4 MIA MPO MMP1 SLC8A1 CAMP ELANE

Column: 12672_2024_1411_MOESM2_ESM.xlsx-Sheet1-Lysosome-dependent_cell_death
Genes (215): CLNK SMPD1 PLA2G15 TCIRG1 AP3D1 CTSZ SNAPIN DNASE2 PPT2 GAA AP4B1 CD300A AP4S1 CTSG PIP4K2B TMEM106B PSAPL1 IL4R CTSD HEXB MRGPRX2 GNPTG CLN3 FTH1 ATP6V0A2 MAP1LC3A RAB7A PTGDR FER UNC13D MILR1 AP1M2 GCC2 VPS33A AP4E1 MAN2B1 CTSV BORCS5 HYAL1 ATP6V0A1 AP3B2 BORCS6 SORT1 NAGA CLTC FUCA1 ATP10B PLEKHM1 PSAP PIK3C3 LAMP2 VPS33B CTSL ATP6V0A4 CTSE SNAP23 ATP6V1H NAGPA CLTCL1 LYN LAT RUBCNL IL13 GUSB CD164 SYTL4 PIK3CD HDAC6 SNX16 SYK FTL SLC17A5 ACP2 BLOC1S2 LAMP3 HPS6 GGA3 PIK3CG PPT1 ATP6V0C RAC2 SGSH DNASE2B MYH9 LRRK2 TFEB SPAG9 ARSA AP1S3 GGA1 IDUA NCOA4 ARSG RAB3A RAB34 AP1S1 CTSO M6PR ATP13A2 SORL1 CTSW IL13RA2 TPP1 GALC LIPA CD63 TSLIG3A AP3B1 GBA1 FES NEU1 ZFYVE16 NAGLU SPHK2 CLU SNX4 LAPTM4B MFSD8 GLB1 PIP4K2A MCOLN1 AP4M1 NEDD4 ACP5 KIT BTK LGMN FERRY3 SUMF1 SCARB2 AGA CLN5 VAMP7 LAPTM4A CTSH HSPA8 STXBP2 GALNS GAB2 CD68 CTSK ARSB ADGRE2 LAMP1 HMOX1 CPLX2 CBL HGS ENTPD4 AP3S2 LAMTOR1 GM2A ATP6AP1 GLA CLTA KXD1 BLOC1S1 CTNS GGA2 NDEL1 AP1B1 DEF8 CTSC LAPTM5 CTSS PTGDS FGR IL4 ASAH1 IDS VAMP8 CTSB GATA2 MT3 ARF1 CD84 KIF1B PLEKHM2 SLC11A1 NAPSA HGSNAT ABCA2 NPC1 AP3M1 STXBP1 SQSTM1 AP3S1 PLA2G3 GNPTAB VPS4A ABCB9 CLTB MANBA GNS AP1G1 AP1M1 BLK NPC2 HEXA ATP6V0B AP3M2 AP1S2 CHGA FOXF1 NR4A3 MAP6 CTSF ARL8B LAT2 SLC11A2 FLCN S100A13 LGALS9 CTSA IGF2R

Column: 12672_2024_1411_MOESM2_ESM.xlsx-Sheet1-Alkaliptosis
Genes (5): IKBKG NFKB1 IKBKB CA9 CHUK

Column: 12672_2024_1411_MOESM2_ESM.xlsx-Sheet1-Disulfidptosis
Genes (10): OXSM GYS1 NDUFS1 SLC3A2 SLC7A11 RPN1 NDUFA11 NUBPL NCKAP1 LRPPRC

Column: 12672_2024_1411_MOESM2_ESM.xlsx-Sheet2-AATF
Genes (1200): SPATA2 ACER2 USP36 GLUD2 IFI6 TRIAP1 CAPN2 PPT2 LEP KXD1 DDX5 DAP ASAH2 IFI16 IFI27L1 IL13RA2 ITGA6 TRIM38 TRIM68 PINK1 PLA2G4A PLEKHM1 ING5 SNAPIN PIK3CG OTUB1 RPL26 NUPR1 CSF2 TMEM150A ELL3 RPTOR PRKD1 S100A9 PRKAG3 STAT2 CHMP7 TRIM14 NONO RPL8 ITPR1 MIA IRGM SH3RF1 ATP2A3 CREB3 SLC35F6 HTT SCOC LGALS9 VPS35 JMY GFRAL ZMPSTE24 YAP1 CASP8 DEDD RELA TCIRG1 ATP6V1D AP3M1 RB1 TMC8 TP53BP2 SNX5 ICAM1 UBE2K TNFRSF12A RAB34 TIMP3 AIM2 GNPTAB ATF3 PLEKHF1 NAGA ATP6V1C1 DDX3X PF4 HRAS NFKB1 PELI3 SLC40A1 HGF NFE2L2 TFRC PHLDA3 GLB1 CXCL12 HIP1 STK3 DDRGK1 MOAP1 GATA1 RAB3GAP1 ARSA TFDP2 SMAD3 DDIT3 AIRE RIPK1 GLA CX3CR1 FBXO7 DELE1 SYTL4 TSPO LGALS8 DAPL1 BORCS5 LIPA SNX16 VPS13D PHB2 ARSG BAG3 UBQLN1 IL12A RB1CC1 RETREG1 UMOD ACKR3 IFI27 NFS1 ZFYVE16 PCBP1 UBA5 KLHL3 AMBRA1 SHISA5 PDK2 IDUA TRAF1 SNX4 STAT1 IL19 HYOU1 PRKAG2 HSPA8 SFPQ RNF146 RET KIF25 NLRC4 TMEM39A UBB SPTLC1 GLS2 EEF1A1 LRSAM1 TNFRSF10C MAN2B1 PARP1 ATP10B AGA CD68 GATA4 SCRT2 CTNNA1 SMCR8 CTSO GLS TRIM21 SGSH AVP IL7 DEDD2 SEPTIN4 HSPA1A CTSV FYCO1 BCLAF1 CIB1 ITM2C PLCG1 STAT5A RPS27L SHARPIN CLTC TRPM7 SLC31A1 FADD PRNP STK25 LAPTM5 ATP6V1A MTMR8 HRK TMEM106B WNT4 DDIT4 EIF4G2 CPTP SHH ATM MTCL1 ATP13A2 SYK ITPRIP CDKN1A MMP9 MFSD8 HMGCR PLAGL2 BMP5 PHF23 SNRNP70 ATF4 AP1S3 PMAIP1 HSPB8 KDM4A FGFR3 KRT18 NGF PIH1D1 TNFRSF1B CAMK2B PPP1R15A ZNF385A TMBIM1 AGTR2 EYA1 HMGB1 SREBF1 NOD2 CAMKK2 CD300A EYA3 NBN FASLG GSDMC RALB CTSW RAC2 ABCC1 NOC2L DEPTOR ACVR1 MLKL TP53 PTPN1 GGA2 PERP BCL2L2 WWOX RUFY4 RPS3 SCFD1 PPP2R1B ARL8B KDR MANBA CHMP5 AKT1 CEBPB RNF5 CUL2 TNFRSF10B MKNK2 MAP3K5 CD164 GLUD1 PPP3CC AP4S1 SQLE ACO1 RPS6KB1 NHERF1 BAK1 PEBP1 GAPDH NKX3-1 PSME3 BAG6 TERT CLEC16A RAB3A ACSL4 SGPP1 GOT1 COA8 GGA1 LAMTOR1 SLC39A8 INHBA ZEB1 FZD5 TP63 CTH FER CDKN2D HUWE1 HNRNPK FNIP2 KEAP1 GPR137 NLRP7 CASP12 NQO1 DCN OPA1 ATP6V0B DAXX GPR137B BTK CPLX2 TRIM34 ZBP1 HTR2B ATP6V1E2 NPC2 FBXW7 NOL3 NOD1 CFLAR GATA2 MILR1 TNF MPV17L LAMTOR2 NMT1 WIPI2 ABL1 SMG1 AKR1C3 HTRA2 PDK1 CAAP1 CDH1 GPX4 MUL1 STAT4 BMF EDA2R SQSTM1 DNASE2B CUL5 PRKAA2 HSBP1 CASP1 GRINA TMEM59 GALC BMP4 CTSC CLU CTSF GDNF BDNF ATP6V1B1 STEAP3 POLB SLC39A14 IL10 SERPINE1 TPP1 SAT1 TRIB3 THBS1 AP3S2 ATP6V0E1 RNF183 GNAI2 PLA2G15 PDPK1 ATP6V1B2 OSBPL7 INCA1 LCK PIP4K2A RNF34 UACA SGPL1 GSK3B KLHL22 FES PIDD1 IL6 TOMM7 DNASE2 RHEB HIPK1 LEPR RTL10 MSX1 SENP1 PHIP IL10RA IFNG TP53INP1 BCL2 GCLC DNAJA1 IFNAR2 STYXL1 SCARB2 ARSB GSDMA PSMD10 TIMM50 GSDME ATP6V1G1 HIC1 VPS33B GSK3A SGMS1 UNC5B IREB2 IFI27L2 GPX1 VPS33A KAT8 AKR1C2 SPAG9 CLN3 ASAH1 SNX32 TMEM150B SIAH1 SLC1A5 LAMP2 PLA2G3 TAF9B PRKAB2 CAPN1 SESN3 MET CD5 CHMP4B CTSG LRRK2 TMEM117 HERPUD1 SP100 RHOT1 CYBB GCLM ATG13 IL6R LAT IGF1 RAB39B MLH1 ELAPOR1 EXOC8 PTPMT1 HPS6 LGALS12 MAPK8IP1 SCN2A CASP9 PCGF2 SLC17A5 SNCA VPS4A SNX6 DAP3 FXN CYP1B1 NLRP3 FAIM ROCK1 PTTG1IP AP3S1 YBX3 PPID G6PD VDAC2 MEFV CD24 EXOC1 TNFSF10 CASP6 CREB3L1 SOD2 TFEB MAP2K5 CTSZ AP3B2 MNT TP73 MAPK8 RPS7 ADRB2 HIPK2 SUMF1 RACK1 STK4 CLNK WDR6 POU4F2 STUB1 TPCN1 NCK2 GAA SMPD1 SKIL TGFB1 GOLGA2 FDFT1 HIF1A TFPT ZNF385B ATP6V1G2 SESN1 HYAL2 AP1S2 ERCC4 PDX1 STK24 SLC11A1 UFM1 ENO1 CDKN2A E2F2 IFNAR1 ENTPD4 QARS1 BAG5 HYAL1 HSP90AA1 SIRT2 RUBCNL KRT8 ATG101 BORCS6 CDK5 PSEN1 TICAM1 PIP4K2C ACACA TICAM2 EYA4 STAT5B HEXB SUPT5H ALOX15 PPM1F CD74 BOK S100A8 GUSB NFATC4 ACSL3 FAF1 TCF7L2 ABCA2 NRBP2 TOPORS CLTA MMP1 MT1G DBH UNC13D NAGLU STRADB SH3BP4 TNFSF12 PTPN22 MSH6 CD44 PEA15 ITGAM AP1M2 RAB3GAP2 RIPK3 STING1 ZSWIM2 AP1G1 FUCA1 MAP1LC3A E2F1 NEU1 CBL LAMTOR3 TAB2 SFRP2 RHOA GGA3 NOX1 CA9 AP1M1 STAT3 CAV1 CASP3 CRH INHBB BAX MYH9 RRAGD IFNGR1 TRIM6 FGB FERRY3 ATP6V0A1 IL1B MAGEA3 MID2 CASP4 SORL1 BCL2L14 CP MFN2 STBD1 MYH14 PPIA MTCL3 FADS2 FAIM2 MRGPRX2 ATP7B ACP2 TPD52L1 NPC1 STXBP2 PTGDR DEPP1 CIDEB FZD9 GNAI3 CX3CL1 PPT1 IL4 ARRB2 JUN MAPK8IP2 GSDMB SYNPO2 CLN5 ERBB3 SYVN1 USP10 MAP6 CLTB PGD SELENOK TNFAIP3 FBXL2 CDC42 MLLT11 LGMN CHMP4C CTTN BMPR1B DYRK2 AP3B1 FIGNL1 CALCOCO2 LYN KIT EPO NEDD4 TM2D1 MAZ VAMP8 IKBKE TBK1 ATG14 CDC37 PHKG2 LAPTM4A TNFRSF1A TRIM13 TMEM102 FTMT GM2A YWHAE TF POLDIP2 AKR1C1 CUL1 FBH1 CCK PIAS4 ATP6V0E2 PRKDC ERCC6 BCL2L12 TSLIG3A PTH ABCB9 CHMP4A RAF1 EIF2AK2 HDAC6 DRAM1 ATP6V1E1 PIM2 UVRAG NGFR CHGA GPSM1 IDS CTSK AGT BBC3 TSC1 FGA OPTN SIAH2 GNPTG STAT6 ARHGEF2 DAB2IP GFAP UFC1 WDR24 BRCA2 FTL TMEM161A CASP2 SFN FIS1 BCL2L1 MDM2 SLC11A2 ORMDL3 EIF2AK3 ZNF622 BIK IFNGR2 MAPK3 MUC1 CTSS MADD CTNS ARL6IP5 CUL3 LGALS3 AP4M1 FEM1B ATP6V1H DCC PDIA3 SH3GLB1 USP21 SST PJVK FEZ2 MIF PRKRA CHMP2A ZC3HC1 ALOX5 ACSL6 P2RX7 PIK3CD FTH1 CYCS CHMP2B AP1B1 SEC22B SORT1 P2RX4 TRAF5 PRKAG1 CTSH HAX1 MELK NDEL1 PAWR KDM1A IKBKB ATG2A NLRP1 SESN2 ATP7A FEZ1 CD27 BIRC2 PIK3R2 NOG RASIP1 CS AP1S1 IRF9 CYLD TMEM109 ACSF2 GPER1 TP53INP2 CHAC1 RTKN2 IRF2 WAC MAPK7 SNAI1 MAP3K7 VPS13C RMC1 IL33 MAP1LC3C MPO TEX264 PAK5 MTCL2 GCSH RRAGB NR4A3 URI1 YWHAQ CSNK2A2 IGF2R LTBR ATP6V0A2 BECN1 SELENOS ATP6V1C2 COL2A1 ZC3H12A ULK1 ZDHHC3 GCC2 G0S2 DNAJC10 PIK3R1 TRADD USP13 EEF1A2 TNFRSF25 TRAF7 TYK2 TRIM39 EMC2 FDX1 EPM2A MSH2 VDAC3 LIPT1 DAPK3 FOXO1 SVIP YWHAB LAMP3 PIK3CB CD84 FGG IVNS1ABP BCL10 PRODH XIAP HGSNAT CLTCL1 GSTP1 CARS1 BCL2L10 CBS ANXA6 RPL11 USP28 S100A13 HMOX1 SSTR3 NR4A2 LARP1 CISD1 TIRAP HSPB1 PML MTMR9 ACVR1B CD63 TRIML2 DPF2 ZKSCAN3 ATP6V0D2 INS CRADD RAB8A BDKRB2 PYCARD GSS FANCD2 M6PR SNW1 BLOC1S2 IL1A ADPRS PCBP2 NLRP2 CDIP1 TRIM27 LAT2 FOXK2 CDK5R1 PSAP SLC25A5 ATP6V0A4 CHUK RIPK2 IL2 STXBP1 TMBIM6 WDFY3 CRYAB GABARAP VNN1 NDUFS3 RHOT2 BCL2L11 IL20RA CASP10 PIK3CA ITGAV ALOX12 LIAS WDR35 CD28 DAPK2 PTGS2 MTMR3 PPARD DHRSX CHCHD10 MTOR DPP4 BNIP3L FAS HERC1 SERINC3 FYN FLCN MCOLN1 BACH1 NANOS3 UBQLN2 SAT2 CTSA ACSL1 DLD FHIT TRIM32 CISD2 CHMP3 TRIML1 NOS3 PIK3C3 KAT5 XBP1 SPHK2 WDR81 ATG5 TRIM5 PTEN RNF186 SRPX TMEM150C GSKIP AP3M2 NCK1 RETREG3 ATP5IF1 USP47 SLC3A2 CRIP1 POU4F1 RBCK1 CTSL MYBBP1A AIFM1 APAF1 PDCD5 MAPK9 TREM2 PRDX2 MLST8 TIGAR CTSD PIK3C2A DLAT FSTL1 FGR EXOC7 LPCAT3 DAPK1 ATP6V0C GHITM RNF31 MTF1 ERN2 PRKACA PLEKHM2 VAMP7 IFNB1 BRCA1 PPP1R13B SCAF11 CD14 GGCT CUL4A CCAR2 OGG1 TYROBP P4HB ERN1 NLRP6 RAB7A ATP6V0D1 NAGPA LAMTOR4 JAK1 PDCD6 TMEM39B BRSK2 TPT1 TMEM14A MARCHF7 LY96 ATF6 ACP5 TAB3 NCOA4 LZTS1 FOXO3 EIF2AK4 TGFB2 HSPA1B TLR4 ZNF205 MAEL SLC38A9 PLAUR DIABLO ARMC10 UBQLN4 IL4R ZMYND11 RRP8 AIFM2 GNS PARP2 BIRC6 HDAC1 AP4B1 SIVA1 UBE4B ING2 SFRP1 ABL2 SLC8A1 FOXK1 CASP5 SCG2 ADRA1A SLC7A11 PAK2 PRKAA1 KITLG PRKN HEXA TLR3 NDUFA13 AR PLSCR3 PAFAH1B2 NAPSA LAPTM4B TFDP1 GAB2 PRKCA NPRL2 CTSE BCAP31 AP3D1 BLK PTGDS PGAM5 PARK7 EYA2 TGFBR1 ADGRE2 TAF9 YWHAH ELANE TBC1D25 PSAPL1 CAPNS1 HIP1R CHMP1A RNF152 IL18 ATP5MC3 PPP3R1 PADI4 BLOC1S1 PTPN2 AUP1 C9orf72 NME5 WDR41 HGS SNAI2 DNM1L SNAP23 GZMB IL13 YWHAZ SRC YWHAG FASTK ERO1A FGFR1 EIF4G1 MCL1 CASP8AP2 PDHA1 CSNK2A1 PTGIS KIF1B TLK2 RUBCN MAPK15 EXOC4 PRKCD EP300 LACRT RRAGC FAM162A LAMP1 ATG7 ERP29 BAD DDIAS GSDMD EPHA2 MFF FOXF1 STX4 BCL2A1 RNF41 MTM1 CHEK2 RRAGA GBA1 ATG2B DIDO1 TRIM8 AEN USP30 FGF10 HINT1 IRF1 SIRT1 MTMR4 PTPRC JAK2 TSC2 CD70 PLK3 DRAM2 SREBF2 DEF8 AP4E1 CAMP TBC1D14 MT3 SPTLC2 QSOX1 PIP4K2B WASHC1 HMGB2 TNFRSF10A DDX47 STK11 JAK3 PRELID1 TRAP1 PPP1CA ATP6AP1 TPCN2 BCL3 TRIM65 CTSB TRAF2 PLK2 PDCD10 IKBKG UCHL1 MTDH ACAA2 LAMTOR5 ATP2A1 GALNS ARF1 DEPDC5 SOD1 CD38 BID TXNDC12 USP33 NLE1 CD3E PROM2 TRIM22 BIRC3 CHMP6 PPIF MAP1LC3B VDAC1 BNIP3
